Gene lists read by software from the paper's tables and supplementary files (Rummagene). Names were converted to human gene symbols, whatever the organism studied; row order is not kept.

Genes (8): BDNF CCL18 CD209 CD80 FCER2 IL10 MRC1 PTPRC
Column: fimmu-12-670131.nxml--M1_marker
Caption: markers of M1 and M2 microglia phenotypes was performed using their respective primers ( **Table 2**)  Primer sequences used for qRT-PCRCD80LRCD45HLA-DRTNF-αIL-1βIL-23M2 markerCD206CD209BDNFCD23CCL18IL-10

Paper: PMC8276757
